Paper: PMC5836443
Source: Rummagene, which extracts columns of genes from supplementary tables. Genes are given as human symbols even where the study used another organism, and not in the table's order.

Column: 12864_2018_4568_MOESM4_ESM.xlsx-EIF2_Signaling_29_AR-DE_genes-Symbol
Caption: information on AR-DE genes that populate major canonical pathways is provided in Additional file **4**  Lists of “Analysis Ready” DE genes (AR-DE genes) assigned by IPA to “Canonical Pathways”. A Microsoft Excel file containing a five worksheets of the top “Canonical Pathways” identified by IPA in riboflavin-rescued and riboflavin deficient chick embryos on embryonic day 15 (e15). Five major canonical pathways identified by IPA among DE genes on embryonic day 15 (e15) were: “EIF2 Signaling, Acute-phase Signaling, LXR-RXR Activation, FXR-RXR Activation, Intrinsic Prothrombin Activation”, and “Blood Clotting” in the “Biological Function Category” of IPA. Each worksheet provides the gene symbol, Entrez gene name, gene expression as log2 ratio (Rf+/Rf-), and Ref-Seq protein ID or Entrez gene ID. (XLSX 27 kb)
Genes (29): ATF4, BCL2, CCND1, EIF2A, EIF2B1, EIF2B2, EIF2S1, EIF2S2, EIF2S3, EIF3D, EIF3I, EIF3M, EIF5B, MAP2K2, PIK3C2G, RPL10A, RPL21, RPL22L1, RPL24, RPL27A, RPL29, RPL30, RPL35A, RPL5, RPL7A, RPS21, RPS3, RPS8, RPSA

Column: 12864_2018_4568_MOESM4_ESM.xlsx-Acute-phase_Signal_22_AR-DE_gen-Symbol
Genes (22): AGT, AHSG, ALB, AMBP, APOH, C1S, F2, FGA, FGB, FGG, IL1R1, IL1RAP, ITIH3, JUN, MAP2K2, MAP2K3, MAPK9, NR3C1, PLG, RBP7, RIPK1, SOCS6

Column: 12864_2018_4568_MOESM4_ESM.xlsx-LXR-RXR_Activation_20_AR-DE_gen-Symbol
Genes (20): ABCG5, ABCG8, AGT, AHSG, ALB, AMBP, APOD, APOH, CD36, CYP51A1, FGA, GC, IL1R1, IL1RAP, LPL, MYLIP, NR1H4, PCYOX1, RXRG, VTN

Column: 12864_2018_4568_MOESM4_ESM.xlsx-FXR-RXR_Act_18_AR-DE_genes-Symbol
Genes (18): ABCG5, ABCG8, AGT, AHSG, ALB, AMBP, APOD, APOH, FGA, FOXO1, GC, LIPC, LPL, MAPK9, NR1H4, PCYOX1, PPARG, VTN

Column: 12864_2018_4568_MOESM4_ESM.xlsx-Intrinsic_Prothrombin_10_AR-DE-Symbol
Genes (10): COL2A1, COL3A1, F13B, F2, F9, FGA, FGB, FGG, PROC, SERPINC1

Column: 12864_2018_4568_MOESM4_ESM.xlsx-Blood_Clotting_24_AR-DE_genes-Symbol
Genes (26): ADAMTS13, AGT, ALB, APOH, CD36, COL4A1, EDNRB, F13B, F2, F9, FGA, FGB, FGG, LGALS1, LPL, MYH9, NR3C1, P3H2, PDE5A, PLA2G4A, PLG, PROC, PROZ, RHOA, SERPINC1, VTN

Column: 12864_2018_4568_MOESM3_ESM.xlsx-Riboflavin_e13_396_DE_genes-Symbol
Caption: embryos at e9 and e11. Therefore, only the main effect of riboflavin treatment (at e1**3**)  Differentially-expressed (Adjusted P ≤ 0.05; FDR ≤ 0.05) genes identified in liver of e13 and e15 embryos. A Microsoft Excel file containing two worksheets. Work sheets “Riboflavin e13_396 DE genes” and “Riboflavin e15_1467 DE genes” list information about differentially expressed genes determined by microarray analysis. Each list provides the Roslin Institute Gallus gallus (RIGG) oligo ID, gene symbol, gene description, log2 fold change (Rf+/Rf-), average expression (Ave/Expr), t-statistic, P-value, P-value adjusted for multiple testing (adj.P ≤ 0.05), B-statistic from Limma software, and the Ref-Seq peptide ID for each gene (oligo). (XLSX 328 kb)
Genes (270): A2M, AADAC, ABHD6, ACADL, ACAT2, ACSM3, ADAMTS17, ADAMTS9, AFMID, AGT, AK2, ALAS1, ALDH18A1, ANKRD22, APOH, ARG2, ARL6IP1, ARSB, ASB9, ASNS, ASPSCR1, ATL1, BCAP29, BCHE, BCL2L13, BMPR1A, BPHL, BPNT2, C1orf116, CA10, CA13, CA2, CASP3, CBFB, CCDC137, CCM2L, CCND1, CCND2, CCNG1, CD36, CDS2, CHODL, CKB, CLCN5, CNNM1, CNTN3, COA5, COA7, COMT, COPS3, COQ2, CORO7, CPB2, CPNE4, CPPED1, CRLS1, CTPS1, CTSB, CYP1B1, CYYR1, DACT2, DDHD1, DDO, DHRS11, DMD, DNAJB12, ECE2, EIF2S2, EIF3D, EIF4EBP1, EIF5B, ELOA, EMILIN2, ENOPH1, ENTPD2, EPCAM, EREG, EYA3, F2, F9, FADS6, FAH, FAM3D, FAXDC2, FGFR3, FHL1, FTH1, FTL, FZD2, GALNT17, GATD3, GATM, GC, GCNT2, GDF2, GEMIN6, GNA11, GNG13, GORASP1, GPLD1, GPR146, GRAMD1B, GTF2H1, GUSB, HAGH, HAO2, HAPLN1, HIBCH, HIGD1A, HMGB2, HMGN1, HOOK1, HSP90AB1, HTATIP2, IARS1, IFT54, IL13RA2, IL18, IMPA2, ING3, ITPA, JUN, KCNK17, KMO, KRT222, KXD1, LAMB3, LHX2, LMAN1, LRATD1, LUZP2, LY6E, LYRM2, MAD2L1, MAK16, MAP2K2, MAP3K14, MAP7, MASP2, MAT1A, MCCC2, MFN1, MFSD2A, MIMS2, MMP16, MMS19, MNAT1, MPP2, MPPE1, MRM3, MTFR1, MTFR1L, MTHFD2L, NAAA, NACC2, NAIF1, NDRG1, NDUFAF7, NEU2, NFU1, NOP16, NOTUM, NOX3, NPC2, NPM3, NSMAF, NSUN4, NSUN5, NTMT1, NUSAP1, ODC1, OLFML3, OVCH2, PBLD, PCBD2, PDCD2, PDXK, PEBP1, PGM1, PHF6, PIK3C2G, PLA1A, PLG, PLIN2, POLB, POLR1B, POLR1C, PPA1, PPAT, PPIC, PPT1, PRELID3B, PROC, PROK2, PROZ, PSMA7, PSMC5, PSPH, PTDSS2, PTPN6, PTRH2, PXMP4, QRSL1, QTMAN, RAI2, RASSF3, RBM5, RBP7, RNF128, RPL38, RRP9, RTN4, RTN4IP1, RUFY2, SCG3, SERPINC1, SERPIND1, SERPINF2, SGK1, SGK3, SGPL1, SHMT1, SLC13A3, SLC16A2, SLC16A5, SLC19A1, SLC1A4, SLC22A16, SLC25A20, SLC25A29, SLC25A33, SLC38A1, SLC47A2, SLC52A3, SLC7A1, SLC7A5, SMC2, SOCS6, SPP2, SRGAP3, ST6GAL1, STAMBPL1, STC2, STMN1, STRA8, SULT1E1, SUPV3L1, TBC1D1, TBC1D24, TBX3, TCF21, TFCP2L1, THRB, TOP1, TOR1B, TPPP, TPRN, TRIT1, TSNARE1, TSPAN13, TSR1, UCK2, UHMK1, UPRT, VMP1, VWA8, WDR12, WDR77, YARS1, ZCCHC24

Column: 12864_2018_4568_MOESM3_ESM.xlsx-Riboflavin_e15_1467_DE_genes-Symbol
Genes (1024): A2M, AADAC, AADAT, ABCB7, ABCD2, ABCE1, ABCG5, ABCG8, ABHD17C, ABHD3, ACAA1, ACAD11, ACAD8, ACADL, ACAT1, ACAT2, ACER3, ACMSD, ACO2, ACOT13, ACOX2, ACSF2, ACSL5, ACSM3, ACSS3, ADAMTS17, ADAMTS2, ADAMTS9, ADORA2B, ADSL, AFG1L, AFMID, AGT, AHSG, AIFM2, AIG1, AIMP2, AK2, AKR1D1, ALB, ALDH1A2, ALDH2, ALDH3A2, ALDH6A1, ALDH8A1, ALDH9A1, ALKAL2, AMBP, AMDHD1, ANAPC16, ANGPTL3, ANK3, ANKH, ANKRD22, ANO9, AP1S2, AP1S3, AP3D1, AP3M1, AP3S1, APOD, APOH, APOO, AQP1, AREG, ARHGAP22, ARHGEF3, ARHGEF5, ARL10, ARL5B, ARL6, ARL6IP1, ARSB, ARVCF, ASB9, ASNS, ATF4, ATL2, ATP2B2, ATP5MF, ATP6V0A1, ATP6V0B, ATP6V0E2, ATPAF2, AUH, BATF3, BBOX1, BCAP29, BCL2, BCL2L13, BEND4, BHLHA15, BIRC2, BLMH, BMP10, BMP2, BMP5, BPGM, BPNT2, BSG, BTBD1, BUD23, BZW1, C1QBP, C1S, C1orf116, C5orf34, C8A, C8B, CA2, CAB39L, CAMK1D, CAPZA1, CARD10, CARS1, CASP3, CBFB, CBX3, CCDC137, CCDC51, CCDC59, CCDC80, CCDC92, CCM2L, CCND1, CCND2, CCNG1, CCNI, CCT2, CCT4, CCT5, CD276, CD36, CD74, CDH10, CDK6, CDS2, CEP70, CEP78, CERS6, CFAP210, CHCHD3, CHLSN, CHODL, CIAO2B, CIB2, CISD1, CKB, CLCN5, CLDN2, CLEC3B, CLTRN, CLYBL, CMC2, CNN3, CNNM1, CNTN3, CNTN5, COA7, COG4, COL14A1, COL1A2, COL2A1, COL3A1, COL4A1, COL4A2, COL6A2, COLEC11, COMMD1, COMMD10, COMT, COPS3, COQ2, COQ6, COQ8A, CORO1C, CORO7, COX10, COX11, COX4I1, COX7A2, COX7A2L, CPB2, CPE, CPEB4, CPN1, CPNE1, CPOX, CPPED1, CPT2, CRADD, CREB3L3, CRLS1, CRTAP, CRY2, CRYBG2, CRYZ, CSDE1, CSNK1E, CTDSPL, CTPS1, CTSB, CUTC, CWH43, CYB5D2, CYP39A1, CYP4V2, CYP51A1, CYRIA, DAB2, DACT2, DAP, DARS1, DCK, DCN, DCPH1, DCTN5, DCUN1D5, DDHD1, DDOST, DDT, DDX17, DECR2, DEK, DENR, DERL2, DESI2, DGKG, DGKH, DGLUCY, DHCR7, DHTKD1, DIABLO, DIO1, DLC1, DMAC2L, DMD, DMGDH, DMTF1, DNAAF9, DNAJB12, DNAJC15, DNAJC24, DNAJC27, DNAJC7, DNASE1L3, DOLPP1, DPH5, DPP7, DPY30, DRG1, DRG2, DUS1L, DUS2, DUSP12, DUSP14, DYNC1I2, DYNLT1, DYRK3, ECE2, EDEM1, EDNRB, EEF1E1, EFCC1, EFHD2, EGF, EGR1, EIF2A, EIF2B1, EIF2B2, EIF2S1, EIF2S2, EIF3D, EIF3I, EIF3M, EIF4E, EIF5B, EIF6, ELOA, ELOC, ELOVL6, EMC2, EMC3, EMC8, EMG1, ENO1, ENO2, ENPP2, ENPP7, ENTPD5, ENTR1, EOGT, EOLA1, EPCAM, EPS15, EREG, ERLEC1, ESYT2, ETFBKMT, ETFDH, EVI5, EYA3, F13B, F2, F9, FAABTP, FAAH, FABP7, FAH, FAM124A, FAM135B, FAM20A, FAM20C, FAM241A, FAM3D, FARSB, FAXDC2, FBLN1, FBLN5, FBN1, FBXO7, FBXO9, FBXW8, FCHSD1, FERRY3, FGA, FGB, FGFBP1, FGFRL1, FGG, FKBP9, FLCN, FMO4, FNDC1, FNDC3A, FOXO1, FOXS1, FSD1L, FSTL1, FTCD, FZD2, FZD4, GADD45B, GALNT17, GAMT, GATC, GATD3, GATM, GBE1, GC, GCNT2, GCNT7, GDA, GEMIN6, GFI1B, GFRA2, GHR, GIPC2, GJA5, GLRX, GNA11, GNAI2, GNAI3, GNL3, GOLGA7, GORASP1, GOT1, GPHN, GPLD1, GPN3, GPR146, GPRC5C, GPT2, GRAMD1B, GRPEL1, GSR, GTF2H1, GTF3A, GUK1, GUSB, HACD1, HACD2, HAGH, HAO1, HAO2, HDDC2, HEMGN, HEMK1, HEMK2, HEXB, HIBCH, HIGD1A, HIPK2, HLF, HMBS, HMGCL, HMGCS1, HMGN3, HNRNPD, HOOK1, HOXA4, HP1BP3, HS6ST1, HSD11B1, HSD17B7, HSP90B1, HSPA9, HTATIP2, HYKK, HYPK, IARS1, IDO2, IFFO1, IFI6, IFT54, IGFALS, IGFBP2, IL13RA2, IL18, IL1RAP, IL20RA, ILRUN, IMPA2, INHBA, IP6K3, IPO7, IPO9, ISM1, ITGAV, ITGBL1, ITIH2, ITM2B, ITPA, ITPK1, IVD, JUN, KCNA6, KCNC4, KCNIP1, KDELR3, KIF13B, KIF25, KIFC3, KIRREL3, KLB, KLHDC1, KLHL2, KLHL24, KMO, KRT222, KXD1, KYNU, L2HGDH, LAMB3, LAMP1, LAP3, LBR, LDAH, LDB1, LEAP2, LETM1, LIMD2, LIPC, LIPT1, LMAN1, LMOD2, LONP2, LONRF1, LPCAT3, LPL, LRATD1, LRBA, LRRC23, LRRC57, LRRC59, LSM14A, LSS, LTAP1, LUM, LYPLA2, LYPLAL1, LYRM1, LYSMD4, MAEL, MAGI1, MAK16, MAN1A1, MAN1C1, MAN2B2, MAP1LC3A, MAP1LC3B, MAP2K2, MAP2K3, MAP4K4, MAP7, MAPK9, MASP1, MASP2, MAT1A, MAU2, MBD4, MBP, MCCC2, MCFD2, MCOLN2, MDH1, MDH2, MDK, MEAK7, MED30, MELTF, MESD, METTL23, MFF, MFN1, MFSD2A, MGLL, MIB2, MICOS10, MIF, MIMS2, MINDY3, MKKS, MLEC, MMD, MMS19, MOB1B, MOCS3, MOGAT1, MORC3, MPC2, MPP2, MPPE1, MPPED1, MRM1, MRM2, MRM3, MRPL1, MRPL14, MRPL18, MRPL27, MRPL3, MRPL33, MRPL37, MRPL38, MRPL41, MRPL42, MRPL48, MRPS18A, MRPS25, MRPS31, MRPS35, MRPS6, MSMO1, MSRB3, MT-CO1, MTERF2, MTFR1, MTFR1L, MTFR2, MTURN, MXD4, MXRA8, MYDGF, MYH9, MYLIP, MYO1B, MYO1D, MYOZ1, NAAA, NAALAD2, NAB1, NACC2, NAMPT, NAT10, NCALD, NDRG1, NDUFA2, NDUFA6, NDUFA8, NDUFAB1, NDUFAF7, NDUFB9, NDUFS3, NEBL, NEFH, NELL2, NEU2, NEURL2, NF2, NFIA, NFIL3, NFU1, NIFK, NINJ1, NIPA1, NIPSNAP1, NKAIN4, NMRAL1, NOL7, NOM1, NOP16, NPAS2, NPC2, NPEPPS, NPM1, NPM3, NPTN, NR0B1, NR1D2, NR1H4, NR3C1, NRBP1, NSUN2, NSUN4, NSUN5, NT5C3B, NT5DC1, NTHL1, NUBP2, NUBPL, NUDT6, NUP37, NUP85, NUS1, NUTF2, ODC1, OLFM3, OLFML3, OPTN, ORC3, OSBPL10, OSBPL11, OSCP1, OTOP2, OTULIN, OVCH2, P3H1, P3H2, P4HA1, PABIR2, PACS2, PAFAH1B1, PAICS, PAK1IP1, PAK6, PANK1, PAPSS2, PARP4, PBLD, PCDH18, PCYOX1, PDCD2, PDCD5, PDCD6, PDE5A, PDIA4, PDIA6, PDK4, PDXK, PDZD11, PEBP1, PECR, PEPD, PEX10, PEX3, PEX7, PFDN1, PFKFB4, PGS1, PIAS4, PID1, PIGP, PIK3C2G, PINK1, PITHD1, PITX2, PLA1A, PLA2G4A, PLA2R1, PLEKHA3, PLEKHG1, PLEKHM2, PLG, PLIN2, PLPP3, PLXNB1, PNRC2, POGLUT3, POLB, POLR1B, POLR1C, POLR1E, POLR1F, POLR2E, POLR2F, POLR2L, POP4, POU2F1, PPA1, PPARG, PPAT, PPIC, PPP1R3B, PPP2CA, PPP2R2A, PPP2R5A, PPT1, PRDX1, PRDX3, PRELID3B, PRMT3, PRMT9, PRNP, PROC, PRODH, PROK2, PRORP, PROZ, PRPS2, PRRG1, PSAT1, PSMA3, PSMA4, PSMA6, PSMA7, PSMC5, PSMC6, PSMD7, PSMD9, PSMF1, PSMG1, PSPH, PTDSS2, PTGR1, PTGR3, PTMS, PTPN2, PTPN6, PTPRR, PTRH2, PTX3, PUSL1, PWP1, PXDC1, PXMP4, PYGL, PYROXD2, QRSL1, RAB30, RAB33B, RABGAP1L, RAD23B, RAI2, RAMAC, RAMP2, RAPGEF2, RASSF2, RASSF8, RBM5, RBP7, RBX1, RCL1, RDH10, RELN, RERE, RETSAT, REXO2, RFT1, RGS18, RHOA, RHOBTB3, RHOC, RHPN1, RILPL2, RIMOC1, RIPK1, RMC1, RMDN1, RMP64, RNF123, RNF128, RNF144A, RNF168, RNF208, RNH1, RNPC3, ROPN1L, RPF2, RPL11, RPL18A, RPL22L1, RPL24, RPL27A, RPL29, RPL35A, RPL5, RPL7A, RPP40, RPS21, RRAGD, RRM2B, RRN3, RRP15, RRP9, RS1, RSL1D1, RSRC1, RSRP1, RSU1, RTN4, RTN4IP1, RTRAF, RUFY2, RUNX3, RWDD4, RXRG, RYK, S1PR4, SAMD10, SAMD11, SAT1, SAV1, SCAMP5, SCARB2, SCG3, SCP2, SEH1L, SELENOP, SERPINC1, SERPIND1, SERPINF2, SESTD1, SFRP4, SFXN5, SGK3, SGPP2, SGTA, SH2D3C, SH3BGRL2, SH3BP2, SH3GLB1, SH3YL1, SHMT1, SHROOM3, SIRT3, SKIC8, SLC13A3, SLC16A1, SLC16A2, SLC16A5, SLC1A4, SLC25A14, SLC25A16, SLC25A25, SLC25A29, SLC25A3, SLC25A33, SLC25A37, SLC25A4, SLC2A10, SLC34A1, SLC35C1, SLC37A4, SLC38A1, SLC44A3, SLC47A2, SLC52A3, SLC6A4, SLC7A1, SLC7A5, SLC9A5, SLCO4A1, SLMAP, SLU7, SMAD6, SMARCAL1, SMARCD3, SMPD2, SMS, SNED1, SNF8, SNRPA1, SNRPB2, SNX7, SOCS6, SORD, SPARC, SPC25, SPIDR, SPINK5, SPP2, SPR, SPRING1, SPSB3, SRBD1, SRGAP2, SRP14, SS18L2, SSB, SSBP1, ST6GAL1, STC2, STOM, STX18, SUCLG2, SULT1C4, SUPV3L1, SURF2, SVIP, SZRD1, TAF12, TAOK3, TAPT1, TAS1R3, TASP1, TBCE, TBX3, TCF21, TCP1, TDO2, TECPR2, TENT4B, TENT5D, TERF1, TEX11, TFB1M, TFCP2L1, TFG, TFPI2, THOC7, THRB, TIMD4, TIMM17A, TIRAP, TM4SF1, TMC7, TMEM116, TMEM177, TMEM192, TMEM260, TMEM267, TMEM33, TMEM53, TMEM64, TMEM97, TMPRSS12, TMPRSS6, TNFAIP1, TNFSF10, TNIP1, TOB1, TOMM20, TOR1AIP1, TPD52, TPM1, TPPP, TPPP2, TRAF2, TRAPPC4, TRAPPC6B, TRIM37, TRIP13, TRMT10A, TRMT10C, TSPAN13, TSR1, TTC39B, TTPA, TUBB1, TXNDC12, TXNRD3, TYW5, UBAC1, UBE3C, UBL7, UBLCP1, UBR1, UBXN2B, UCHL5, UCK2, UCN3, UPK3A, UPP2, UPRT, UQCC1, UQCC6, UROD, USP3, UTP11, UTP23, UTS2, VEZT, VKORC1L1, VMP1, VOPP1, VPS37A, VSNL1, VTN, VWA8, WDR12, WDR3, WDR36, WDR75, WDR77, WNT9A, WSB1, XG, XIRP1, XKR4, XKR8, XRCC2, XXYLT1, YARS1, YPEL1, ZBTB25, ZCCHC8, ZDHHC2, ZFAND2A, ZFAND4, ZFP42, ZNF277, ZNF638, ZNG1A

Column: 12864_2018_4568_MOESM5_ESM.xlsx-Fatty_Acid_Metab_66_AR-DE_genes-Symbol
Caption: under “Lipid Metabolism” in IPA (Table 3) was over-represented by 66 AR-DE genes, where 4**5**  IPA “Molecular and Cellular Functions” of AR-DE genes in riboflavin-rescued and riboflavin deficient chick embryos on embryonic day 15 (e15). A Microsoft Excel file containing nine worksheets of over-populated “Molecular and Cellular Functions” identified by IPA: “Fatty Acid Metabolism, Oxidation of Lipid, Carbohydrate (CHO) Metabolism, Catabolism of Protein, Metabolism of Amino Acids (AA), Protein Ubiquitination, Metabolism of Vitamins” and 29 AR-DE genes found in the chicken “Flavoproteome”. Each worksheet provides protein ID, gene symbol and gene expression as log2 ratio (Rf+/Rf-). (XLSX 35 kb)
Genes (66): ABCD2, ABCG5, ABCG8, ACAA1, ACADL, ACAT1, ACSL5, ACSM3, AGT, ALB, ANGPTL3, APOH, AREG, BCL2, BMP2, CD36, CD74, CERS6, CYP3A4, CYP4A22, DECR2, EDNRB, EGF, EGR1, EIF6, ELOVL6, EREG, F2, FAAH, FABP7, GC, GHR, GNAI3, HACD2, HLF, HMGCL, ITGAV, LIPC, LPL, LSS, MAPK9, MDH1, MDH2, MFSD2A, MGLL, MIF, MSMO1, NPC2, NR1H4, PDK4, PLA1A, PLA2G4A, PLG, PLIN2, PPARG, PRELID3A, PTGR1, RELN, RHOA, SERPINC1, SLC13A3, SLC16A1, SMPD2, SUCLG2, TNFSF10, VTN

Column: 12864_2018_4568_MOESM5_ESM.xlsx-Oxidation_of_Lipid_23_AR-DE_gen-Symbol
Genes (23): AADAC, ABCD2, ACAA1, ACADL, ACOX2, ACSL5, ALDH1A2, BCL2, CD36, CISD1, CYP3A4, ECI1, FOXO1, HAO1, HSD11B1, LONP2, LPL, MIF, PDK4, PEX7, PPARG, SAT1, THRB

Column: 12864_2018_4568_MOESM5_ESM.xlsx-CHO_Metabolism_56_AR-DE_genes-Symbol
Genes (56): ADORA2B, AGT, ALDH2, ANGPTL3, APOD, ATF4, B3GNT2, BMP2, BMP5, BSG, CD36, COL2A1, COQ2, CTSB, CYP3A4, DCN, EGF, F2, FOXO1, GOT1, GPLD1, GSTO1, GUK1, GUSB, HAGH, HEXB, HS6ST1, IP6K3, ITGAV, LIPC, LPL, LYPLA2, MAN2B2, MIF, NR1H4, OPTN, PGK1, PLA1A, PPA1, PPARG, PPP1R3B, PPP1R3C, PRPS1, PRPS2, PTDSS2, PYGL, RHOA, SH3GLB1, SH3YL1, SLC2A5, SLC35D1, SLC37A4, SORD, ST6GAL1, STK40, TIRAP

Column: 12864_2018_4568_MOESM5_ESM.xlsx-Catabolism_protein_60_AR-DE_gen-Symbol
Genes (60): ADAMTS13, ADAMTS9, AGT, AMBP, ASB9, BCL2, C1S, CASP3, CCT2, CCT4, CCT5, CCT6A, CHP1, COPG1, COX10, CPNE1, CRTAP, CTSB, CTSV, DPP7, EDEM1, EGF, F2, F9, FBXO7, FOXO1, GJA1, GOLGA7, GPLD1, HSP90B1, LAMP1, LPL, LSS, MYH9, MYLIP, NAALAD2, NF2, NPM1, ODC1, P3H1, PCYOX1, PHB1, PLG, PLPP3, PPP2CA, PROC, PSMF1, PTPN2, QRSL1, RASSF2, RNF128, RNF168, SH3GLB1, SNF8, SPINK5, TASP1, TCP1, TRIM37, USP3, VTN

Column: 12864_2018_4568_MOESM5_ESM.xlsx-Metab_AA_29_AR-DE_genes-Symbol
Genes (29): AADAT, ACAT1, ACMSD, ASNS, ATF4, BHMT, BLMH, CKB, COMT, DMGDH, EGF, EGR1, FAH, FTCD, GAMT, GATM, GOT1, HMGCL, IDO2, IVD, KMO, KYNU, MAT1A, PCYOX1, PYCR2, SHMT1, SLC7A5, SMS, TDO2

Column: 12864_2018_4568_MOESM5_ESM.xlsx-Protein_Ubiquitination_20_AR-DE-Symbol
Genes (20): BIRC2, DNAJB12, DNAJC15, DNAJC16, DNAJC24, DNAJC27, DNAJC7, ELOC, HSP90B1, HSPA9, PSMA3, PSMA4, PSMA6, PSMA7, PSMC5, PSMC6, PSMD9, RBX1, SKP1, USP3

Column: 12864_2018_4568_MOESM5_ESM.xlsx-Metabolism_Vitamin_12_AR-DE_gen-Symbol
Genes (12): ACMSD, ALDH1A2, ALDH8A1, CYP3A4, FOXO1, GC, GSTO1, RDH10, RETSAT, SHMT1, TTPA, VKORC1L1

Column: 12864_2018_4568_MOESM5_ESM.xlsx-Flavoproteins_19_AR-DE_genes-Symbol
Genes (19): ACAD11, ACAD8, ACADL, ACOX2, AIFM2, COQ6, CRY2, DMGDH, DUS2, ETFDH, FMO4, GSR, HAO1, HAO2, IVD, KMO, L2HGDH, PCYOX1, PRODH

Column: 12864_2018_4568_MOESM6_ESM.xlsx-Pearson_s_Correlation-Gene
Caption: e15 from the qRT-PCR analysis versus the 20.7 K oligo microarray analysis (Additional file **6**)  Pearson’s correlation analysis of gene expression levels of 21 DE “candidate” genes determined by 20.7 K microarray analysis and by qRT-PCR analysis. A Microsoft Excel file containing normalized expression levels (log2 ratio of Rf+/Rf-) of 21 DE candidate genes averaged across e13 and e15 as determined by both microarray analysis and qRT-PCR analysis. The Pearson’s correlation coefficient (r = 0.834; 19 degrees of freedom) indicates a highly significant (P ≤ 0.01) correlation between gene expression levels obtained from both microarray and qRT-PCR analyses. (XLSX 13 kb)
Genes (18): ACAA1, ACADL, ACAT2, AGT, APOH, ELOVL6, F2, F9, FAAH, FZD2, HMGCS1, HSD11B1, PDK4, PLA1A, PLG, PSPH, SERPINC1, SERPIND1

Column: 12864_2018_4568_MOESM2_ESM.xlsx-qRT-PCR_Primer_Information-Additional_file_2_Primers_used_for_qRT-PCR_analysis
Caption: performed to verify select gene expression patterns found by microarray analysis. A total of 4**2**  Primers used for qRT-PCR analysis. A Microsoft Excel file containing a single work sheet “qRT-PCR Primer Information”. This table provides the chicken gene symbol, Roslin Institute Gallus gallus (RIGG) oligo ID number, 5′-3′ sequence for forward and reverse primers, and amplicon size (bp) for each gene used for qRT-PCR analysis. (XLSX 16 kb)
Genes (37): ACAA1, ACADL, ACAT2, AGT, APOA5, APOH, BCLAF1, BHMT, CASP3, COX7A2L, ELOVL6, F2, F9, FAAH, FABP1, FZD2, GAPDH, HDLBP, HMGCL, HMGCS1, HSD11B1, LIAS, MOGAT1, PCF11, PDK4, PLA1A, PLG, PPARA, PPARD, PPARG, PSPH, SERPINC1, SERPIND1, SGK2, SPINK5, TMEM123, UBQLN1
